Paper: PMC7136263
Source: Rummagene, which extracts columns of genes from supplementary tables. Genes are given as human symbols even where the study used another organism, and not in the table's order.

Column: 41598_2020_62846_MOESM7_ESM.docx-0-Gene_name
Caption: real time PCR and the results were in agreements with the microarray results (Table **III**)  Supplementary table III
Genes (10): CSF1, BCL2L11, CD44, IFI6, CYP1B1, IL24, SOD1, PTGS2, MKI67, HMOX1

Column: 41598_2020_62846_MOESM5_ESM.docx-0-Gene_name
Caption: The cDNA amplification was carried out in a 20 µL reaction mixture consist of **1**  Supplementary table I
Genes (10): IFI6, CSF1, CXCL10, HMOX1, MKI67, GAPDH, BCL2L11, PTGS2, CYP1B1, IL24

Column: 41598_2020_62846_MOESM6_ESM.docx-0-Gene_name
Caption: expressed in single treatment of UP or S. pneumoniae are shown in Supplementary Table **II**  Supplementary table II
Genes (105): RBM14, QSOX1, HSPG2, IL24, IL18BP, PEG10, IGF2R, ITFG2, OAS3, STXBP4, SP2, KRT34, KRT80, TRIM8, APAF1, TNK2, SERPINB9, BCL2L11, GJB6, LRP1, NDST1, SLPI, FGF4, FBXO9, ATN1, KRT9, ULBP2, CD44, SLC44A2, HGSNAT, CIT, SOD1, TRIM56, MKI67, TP53INP1, HUWE1, PIM3, NAIP, FGFR2, CXCL1, DDIT3, IKBKB, SAMHD1, STAT2, PLAGL1, H1-0, UBE4B, AIFM2, TRIM26, PTEN, OSM, CSF1, IFIT3, TLR4, TNFSF10, RHOB, MT1M, GREM1, NOTCH2, BTN3A2, PTGS2, RAP1B, TMEM63A, NFE2L2, TNFRSF9, EP300, GADD45B, PRSS3, BLID, TMT1A, PML, CXCL10, IRF9, CASP2, CASP4, GCLM, DDX60, SIRPA, RC3H1, ZC3HAV1, TARM1, MT1A, PARP14, NOTCH1, IFI6, PLAGL2, RPL39, TGFBR1, TAPBP, MT1F, TIA1, MT1H, PDCD1LG2, PSMD3, ZNF346, ESPL1, H2BC11, SLCO4C1, HMOX1, CYP1B1, RGCC, SMAD3, IGF1R, BLCAP, PLD1
